Paper: PMC7884819
Gene lists read by software from the paper's tables and supplementary files (Rummagene). Names were converted to human gene symbols, whatever the organism studied; row order is not kept.

Column: Data_Sheet_1.DOCX-0-Unnamed_0
Caption: et al., 2016. The details of each dataset are shown in Table 1 and **Supplementary Table 10**  Click here for additional data file
Genes (75): ADAMTSL1, ALOX5AP, AZGP1, BCL2A1, BTK, C1QB, C6orf58, CA2, CCL13, CCL18, CCL8, CD180, CD300A, CD4, CFI, CLC, COL10A1, CPA3, CRISP2, CSF1R, CYBB, DUSP4, EGF, ERBB4, F13A1, FABP4, FCER1G, FOLR1, FOLR2, FPR1, GALNT13, GP2, GZMK, HCK, HK3, HMGCS2, HMOX1, HP, HRH1, IL2RA, ITGAM, ITGB2, KCNN4, LILRB1, LPO, LYVE1, MS4A2, MS4A6A, MSMB, NCF2, ODAM, PIP, PLA2G7, PLEK, PPP1R1B, PRB4, RNASE2, RNF128, SAMSN1, SELPLG, SERPINB4, SLAMF8, SLC12A2, SLC22A3, SLC26A4, SLC31A2, SLC5A1, SLCO1A2, SMR3B, TCN1, TDO2, TFF1, TMEM176A, TSPAN8, TYROBP

Column: Data_Sheet_1.DOCX-8-Gene
Caption: et al., 2016. The details of each dataset are shown in Table 1 and **Supplementary Table 10**  Click here for additional data file
Genes (7): ALOX5AP, BCL2A1, BTK, CYBB, HCK, HK3, NCF2
